Paper: PMC13793259
Gene lists read by software from the paper's tables and supplementary files (Rummagene). Names were converted to human gene symbols, whatever the organism studied; row order is not kept.

Column: 41540_2026_783_MOESM1_ESM.pdf-1-Unnamed_0
Genes (18): XIAP, KRAS, PIK3CA, MAP2K4, ATM, TP53, PTEN, RB1, BCL2L1, MYC, IRS2, CYCS, BRAF, EGFR, CDKN2A, APC, SMAD3, E2F1
